Paper: PMC8520209 (part 1 of 3)
Source: Rummagene, which extracts columns of genes from supplementary tables. Genes are given as human symbols even where the study used another organism, and not in the table's order.

Column: 12864_2021_8013_MOESM5_ESM.xlsx-Sheet1-Gene
Caption: Additional file 5: Table S5. IEI Candidate Genes with Average in DCs > 1 TPM Filter
Genes (1455): ABCA7, ABI1, ACER3, ACP1, ACP3, ACSL5, ACTA1, ACTA2, ACTN1, ACTR2, ACVR1, ADAM15, ADAM19, ADAR, ADCY7, ADD3, ADORA2B, ADRB2, AEBP2, AEN, AFF1, AFF3, AHI1, AHNAK, AHSA1, AIFM1, AIM2, AKAP13, AKAP8, AKT1, AKT2, ALCAM, ALOX5, ALOX5AP, AMBRA1, AMPD3, ANK3, ANKRD11, ANKRD44, ANO6, ANP32A, ANXA1, ANXA2, ANXA4, AP3S2, APAF1, APC, APEX1, APH1A, APOBEC3D, APOBEC3F, APOL6, APP, ARAF, ARB2A, ARFGAP1, ARHGAP1, ARHGAP10, ARHGAP15, ARHGAP24, ARHGAP25, ARHGAP26, ARHGAP31, ARHGAP5, ARHGDIB, ARHGEF10L, ARHGEF2, ARHGEF3, ARHGEF6, ARHGEF7, ARID1A, ARID1B, ARID3A, ARID5B, ARIH2, ARRB1, ARRB2, ARSG, ASAP1, ASCC3, ASH2L, ATF1, ATF2, ATF3, ATF4, ATG4C, ATG7, ATL1, ATP13A1, ATP6V0A1, ATR, AURKA, AUTS2, AXL, B3GAT3, BACH1, BAD, BAG1, BAK1, BANP, BARD1, BAX, BCAP31, BCAS3, BCAT1, BCL11A, BCL2A1, BCL2L1, BCL2L11, BCL3, BCL6, BCOR, BECN1, BHLHE40, BID, BIK, BIN1, BIRC2, BIRC3, BLK, BLVRA, BMAL1, BMI1, BNIP3, BNIP3L, BORA, BRD8, BST1, BST2, BTBD1, BTG1, BTG2, BTG3, BTN2A1, BTN2A2, BTN3A1, BTN3A2, BTRC, C5AR1, CAB39, CALM1, CALM2, CALR, CAMK2D, CAMK2G, CANX, CAPN1, CAPN2, CASP1, CASP2, CASP3, CASP4, CASP6, CASP7, CASP8AP2, CASP9, CAST, CAT, CBL, CBLB, CCAR2, CCDC12, CCDC6, CCDC88C, CCDC91, CCL4, CCL5, CCM2, CCNB1, CCND2, CCND3, CCNG1, CCNG2, CCNH, CCNK, CCNY, CCR1, CCR2, CCR3, CCR5, CCR7, CCRL2, CD14, CD180, CD2, CD22, CD226, CD244, CD247, CD33, CD36, CD4, CD44, CD47, CD48, CD5, CD58, CD68, CD74, CD82, CD83, CD86, CD93, CDC14A, CDC25B, CDC34, CDC37, CDC42, CDC42EP3, CDC42SE2, CDC50A, CDC6, CDC7, CDH1, CDH23, CDK11B, CDK12, CDK16, CDK2, CDK4, CDK5, CDK5RAP2, CDK6, CDK7, CDK9, CDKAL1, CDKN1A, CDKN1B, CDKN1C, CDKN2C, CDKN3, CDYL, CEBPA, CEBPD, CELF1, CEMIP2, CEP128, CEP85L, CFL1, CFLAR, CHD2, CHD9, CHEK2, CHN2, CHST15, CISH, CKS1B, CLC, CLEC16A, CLIC2, CMKLR1, CMTM7, CMTR1, COP1, COPS5, COPS6, CPQ, CRADD, CREB1, CREB5, CREM, CRK, CRKL, CSF1R, CSGALNACT1, CSK, CSNK1A1, CSNK1D, CSNK1E, CSNK2A1, CSNK2A2, CSNK2B, CSRP1, CTBP1, CTCF, CTNNA1, CTNNB1, CTNND1, CTSB, CTSD, CTSG, CTSH, CTSL, CUEDC1, CUL1, CUX1, CXCL10, CYLD, CYRIB, CYTH1, CYTH4, DAAM1, DAB2, DAP3, DAPK1, DAPK2, DAPK3, DAPP1, DAXX, DBI, DBNL, DCP1B, DDB1, DDB2, DDIT4, DDX50, DDX60L, DENND1A, DENND3, DEPTOR, DERA, DHRS3, DHX58, DIABLO, DIAPH1, DIPK2B, DIS3L2, DMAP1, DNAJA3, DNAJB12, DNAJC5, DNM1L, DNM2, DNMT1, DOCK10, DOCK5, DOK1, DPM1, DPP4, DPYD, DPYSL2, DRC8, DSE, DST, DTNA, DTNBP1, DTWD1, DTX3L, DUSP1, DUSP10, DUSP11, DUSP22, DUSP3, DUSP5, DUSP6, DUSP7, DVL2, DYM, E2F3, E2F4, EARS2, ECE1, ECSIT, EDEM2, EEF1A1, EFHC1, EGLN3, EHD1, EI24, EIF2A, EIF2AK1, EIF2AK2, EIF2AK4, EIF2S1, EIF3H, EIF4B, EIF4E, EIF4EBP1, EIF4G2, ELAVL1, ELF1, ELF4, ELK1, ELL, ELMO1, ELP1, ELP3, EMC2, EML2, ENOX2, ENPP2, ENTPD1, EP300, EP400, EPB41L2, EPB41L3, EPHA2, EPS15, EPS8, EPSTI1, ERAP1, ERBIN, ERC1, ERCC1, ERCC5, ERCC6, ERGIC1, ERN1, ESYT2, ETS1, ETS2, ETV3, ETV6, EVL, EXOC4, EXOC6, EZH2, EZR, F8, FAF1, FAM111A, FAM13A, FAM78A, FANCG, FAS, FBLN2, FBP1, FBXO11, FBXO5, FBXW11, FBXW7, FCER1A, FCER1G, FCER2, FCGR1A, FCGR2A, FCGRT, FCHSD2, FDPS, FDXR, FEN1, FER, FES, FGGY, FGR, FHIT, FILIP1L, FKBP1A, FKBP5, FKBP8, FLI1, FLNA, FLNB, FLT3, FMR1, FNBP1, FNDC3B, FNIP2, FNTA, FOCAD, FOS, FOSL2, FOXJ3, FOXN3, FOXO3, FOXP1, FPR2, FRMD4B, FRS2, FRYL, FTO, FURIN, FUS, FYB1, FYN, G3BP1, GAB1, GAB2, GABPA, GADD45A, GADD45B, GALNT10, GALNT2, GAPDH, GAS6, GAS7, GATAD2A, GBP1, GCLC, GFI1B, GIT1, GLIPR2, GLRX, GLS, GM2A, GMDS, GNA11, GNA13, GNA15, GNAI1, GNAI2, GNAI3, GNAQ, GNAS, GNB2, GNB5, GNG2, GOLPH3, GORASP1, GPATCH2, GPCPD1, GPD2, GPR107, GPR132, GPR141, GPR146, GPX1, GRAMD1A, GRAMD1B, GRB2, GRK2, GRK5, GRK6, GRN, GSAP, GSK3B, GSN, GSTK1, GSTP1, GTF2H1, GTF2I, GZMB, H2AC17, H2AC20, H2AX, H2BC3, HAMP, HBP1, HCFC1, HCK, HDAC1, HDAC2, HDAC3, HDAC4, HDAC6, HDAC9, HERC1, HGF, HHAT, HIF1A, HIPK3, HIVEP1, HK1, HK2, HLA-A, HLA-B, HLA-DMA, HLA-DMB, HLA-DOA, HLA-DOB, HLA-DPA1, HLA-DPB1, HLA-DQA1, HLA-DQB1, HLA-DRA, HLA-DRB1, HLA-DRB4, HLA-DRB5, HLA-E, HLA-F, HLX, HM13, HMGA1, HMGB1, HMGB2, HMGN1, HMOX1, HNRNPK, HNRNPL, HNRNPM, HNRNPR, HNRNPU, HNRNPUL1, HOXA9, HPCAL1, HS1BP3, HSF1, HSP90AA1, HSP90AB1, HSP90B1, HSPB1, HSPD1, HTRA2, ICAM1, ICAM4, ID2, ID3, IDO1, IFI16, IFI35, IFI6, IFIT1, IFIT3, IFITM1, IFITM3, IFNLR1, IGF2R, IGFBP3, IKBKE, IL13RA1, IL15, IL15RA, IL16, IL18, IL1B, IL1RAP, IL3RA, IL4R, ILK, IMMP2L, ING1, INPP4A, INPP5D, INSR, INTS7, IPCEF1, IQGAP1, IQGAP2, IQSEC1, IRF1, IRF2, IRF5, ISG20, ITGA4, ITGA5, ITGAL, ITGAM, ITGAX, ITGB1, ITGB4, ITGB7, ITPR1, ITPR2, JAK2, JMJD1C, JUNB, JUND, KAT5, KAT8, KCNK1, KDM1A, KDM2B, KDM4C, KDM5A, KEAP1, KHDRBS1, KHDRBS2, KHSRP, KIF2A, KLF11, KLF2, KLF4, KLF6, KLF7, KLHL6, KLRD1, KLRK1, KMT5A, KPNA2, KPNB1, KRAS, KRT8, KTN1, KYNU, LAP3, LAPTM5, LASP1, LATS1, LCP2, LDLR, LGALS3, LHFPL2, LIMD1, LIMK1, LIMK2, LIMS1, LIPA, LITAF, LMNA, LPP, LRRFIP1, LRRK2, LTB, LTBR, LTK, LY96, LYN, MACF1, MAD1L1, MAF1, MAFG, MAML3, MAN1A1, MAP1LC3A, MAP2K1, MAP2K2, MAP2K3, MAP2K4, MAP2K5, MAP2K6, MAP3K1, MAP3K11, MAP3K2, MAP3K20, MAP3K3, MAP3K4, MAP3K5, MAP3K7, MAP3K8, MAP4, MAP4K1, MAP4K2, MAP4K4, MAP4K5, MAPK1, MAPK14, MAPK3, MAPK7, MAPK8, MAPKAP1, MAPKAPK2, MAPKAPK3, MAPKAPK5, MARCHF1, MARK3, MAT2A, MAVS, MAX, MBNL1, MBP, MCC, MCL1, MCM3, MCM7, MCPH1, MCTP1, MDM2, MDM4, MED14, MED15, MED16, MED28, MED4, MEF2C, MEF2D, METTL8, METTL9, MGAT1, MGLL, MGMT, MGRN1, MICAL2, MITF, MKNK1, MKNK2, MKRN1, MLH1, MOB1A, MOB1B, MOV10, MPG, MPRIP, MPZL1, MR1, MRC1, MRE11, MRPL27, MRPS27, MRTFA, MSC, MSH2, MTHFR, MTOR, MTSS1, MVP, MX1, MYBL2, MYC, MYCBP2, MYH9, MYLK, MYO9B, MYOF, NAA35, NABP1, NAIP, NBN, NCBP1, NCK1, NCK2, NCOA1, NCOA3, NCOA7, NDRG1, NDRG2, NDST1, NEDD9, NEK6, NEK7, NEK9, NF2, NFAM1, NFATC1, NFATC3, NFIA, NFIC, NFKBIZ, NFYA, NFYB, NFYC, NHERF1, NIBAN1, NIN, NINJ1, NKIRAS1, NLRC5, NME1, NME7, NMI, NOD1, NOLC1, NOTCH2, NPM1, NQO1, NQO2, NR1D1, NR1H2, NR2C2, NR3C1, NR4A1, NRAS, NRG1, NRP1, NSD1, NSMAF, NTM, NUAK2, NUCLEOLIN, NUMB, NUP153, NUP210, OAS2, OAS3, OASL, OGG1, OGT, OLR1, OPTN, OSBPL3, OSBPL8, OSBPL9, OTUB1, OXSR1, P2RY6, PA2G4, PACSIN2, PAG1, PAK1, PAK2, PANK2, PARD6A, PARK7, PARP1, PARP10, PARP14, PARP9, PCBP2, PCK2, PCNA, PDE4B, PDE7A, PDGFA, PDIA3, PDK1, PDK2, PDLIM5, PDPK1, PEA15, PEBP1, PECAM1, PELI1, PER2, PFKFB3, PFN1, PGK1, PGPEP1, PGS1, PHACTR1, PHACTR2, PHACTR4, PHB1, PIAS1, PIAS3, PIAS4, PIEZO1, PIK3AP1, PIK3C3, PIK3CA, PIK3CB, PIK3CG, PIK3R4, PIK3R5, PIM1, PIM2, PIM3, PIN1, PIP4K2A, PKIG, PKM, PKN1, PKN2, PLA2G4A, PLAC8, PLAGL1, PLAU, PLAUR, PLB1, PLCB2, PLCB4, PLD2, PLEKHA2, PLEKHO1, PLK2, PLK3, PLSCR1, PLSCR3, PLXNB2, PLXNC1, PMAIP1, PML, PMP22, PNKP, PNPLA8, POLA2, POLD4, PON2, POU2F1, POU2F2, PPARA, PPFIBP2, PPIA, PPM1A, PPM1B, PPM1D, PPM1G, PPM1J, PPM1M, PPP1CA, PPP1CB, PPP1CC, PPP1R12A, PPP1R14A, PPP1R15A, PPP1R2, PPP1R9B, PPP2CA, PPP2CB, PPP2R1A, PPP2R2A, PPP2R5A, PPP2R5C, PPP2R5D, PPP3CA, PPP3CC, PPP4C, PPP5C, PPP6C, PRDX1, PREX1, PRKAA1, PRKAB1, PRKACA, PRKAG2, PRKAR1A, PRKAR1B, PRKAR2A, PRKCB, PRKCH, PRKRA, PRMT5, PROC, PRP4K, PRPF40A, PSD4, PSEN1, PSEN2, PSMB9, PSMD1, PSTPIP2, PTAFR, PTK2, PTK2B, PTK7, PTMA, PTP4A1, PTP4A2, PTPA, PTPN1, PTPN11, PTPN12, PTPN18, PTPN2, PTPN22, PTPN6, PTPN7, PTPRA, PTPRE, PTPRJ, PTTG1, PTTG1IP, PWP2, PXN, PYCARD, QTMAN, RAB31, RAB3GAP2, RABGGTA, RAC1, RACGAP1, RACK1, RAD1, RAD17, RAD18, RAD50, RAD51B, RAD9A, RAF1, RALBP1, RAN, RANGAP1, RAP1A, RAP1B, RAP1GAP2, RAP2A, RAPGEF1, RARA, RARG, RASA3, RASGEF1B, RASSF1, RASSF2, RASSF4, RASSF5, RB1, RB1CC1, RBBP8, RBL1, RBM19, RBM47, RBMS1, RBMS3, RBPJ, RBX1, RCAN1, RCC2, RCHY1, RCN1, RDX, RECQL5, RERE, RFTN1, RFX3, RGCC, RGS16, RGS19, RHBDD2, RHBDF2, RHEB, RHOA, RHOF, RHOG, RICTOR, RIGI, RIN1, RIN3, RIPK2, RIPK3, RIPOR2, RNF11, RNF144B, RNF213, RNF216, RNF8, RNLS, ROCK1, RPA1, RPA2, RPL10, RPL13, RPL39L, RPS19, RPS24, RPS27A, RPS27L, RPS3, RPS6, RPS6KA1, RPS6KA2, RPS6KA3, RPS6KA4, RPS6KA5, RPS6KB1, RPS6KB2, RRAS, RREB1, RRM1, RRM2B, RSAD2, RSF1, RTN4, RUNX1, RUNX2, RUNX3, RUVBL1, RXRA, RXYLT1, S100A10, S100A11, S100A2, S100A4, S100A6, S100A9, S100B, SAMSN1, SCAF11, SCAPER, SCARB1, SCHIP1, SCMH1, SDC4, SEC14L1, SELPLG, SEMA3C, SEMA4D, SEPTIN9, SERPINB1, SERTAD1, SERTAD2, SESN1, SESN2, SFSWAP, SGK1, SGK3, SGMS1, SH2B1, SH2B3, SH3BP4, SH3BP5, SH3RF1, SH3TC1, SHC1, SIAH1, SIGLEC10, SIL1, SIRPA, SIRT1, SIRT2, SIRT6, SIVA1, SKP2, SLA, SLC25A37, SLC2A1, SLC37A1, SLC6A6, SLC8A1, SLX4IP, SMAD1, SMAD2, SMAD3, SMARCA4, SMC1A, SMC3, SMCO4, SMG1, SMPD3, SMURF2, SMYD3, SNAP47, SNCA, SND1, SNRK, SNRNP27, SNTA1, SNX8, SOCS4, SOCS6, SOD2, SORBS3, SP1, SP140L, SP2, SP3, SPATS2L, SPECC1L, SPI1, SPIB, SPIDR, SPTBN1, SQOR, SQSTM1, SRGN, SRPK1, SSBP2, ST3GAL1, ST3GAL2, ST6GAL1, ST7, STAG1, STAM, STAM2, STAT4, STAT5A, STAT6, STEAP3, STK10, STK11, STK17A, STK24, STK3, STK38, STK40, STOML2, STRADB, SUB1, SUGT1, SULF2, SUMO1, SUSD1, SYK, SYNE1, SYNE2, TAB1, TAB2, TACC1, TAF1, TAF1B, TAGLN, TAOK3, TAX1BP1, TBC1D1, TBC1D14, TBC1D31, TBC1D4, TBC1D5, TBCA, TBL1XR1, TBP, TBXAS1, TCEAL1, TCF12, TCF4, TCF7L2, TDP1, TENT4A, TERF1, TERF2, TFDP1, TFEB, TGFBI, TGIF1, THADA, THAP12, TIAM1, TICAM2, TIMP1, TIPE1, TKT, TLE4, TLK1, TLN1, TLR1, TLR10, TLR2, TLR4, TLR5, TLR6, TLR7, TLR8, TLR9, TMX3, TNFAIP8, TNFRSF10A, TNFRSF10B, TNFRSF10C, TNFRSF10D, TNFRSF11B, TNFRSF1B, TNFRSF21, TNFRSF8, TNFSF10, TNFSF13B, TNFSF8, TNIP1, TNIP2, TNRC6B, TNS3, TOLLIP, TOP1, TOX2, TP53BP1, TP53I3, TP53INP1, TP53RK, TPCN1, TPD52, TRADD, TRAF1, TRAF2, TRAF4, TRAF5, TRAF6, TRAPPC9, TRIAP1, TRIB3, TRIM21, TRIM25, TRIM28, TRIP6, TSC1, TSC2, TSC22D3, TSPAN14, TSPAN3, TTC1, TUBA1C, TUBB, TUBGCP5, TXN, TXNIP, TXNRD1, TYROBP, UBA52, UBB, UBC, UBE2F, UBE2H, UBE2I, UBE2L3, UBE2N, UBR1, UHRF1, UIMC1, ULK1, UPP1, UQCC1, USF1, USF2, USP1, USP10, USP34, USP4, USP7, USP9X, UTP14A, UTRN, UVRAG, VAC14, VASP, VAV1, VAV3, VCAN, VCL, VCP, VDR, VEGFB, VGLL4, VHL, VIM, VMP1, VOPP1, VPS13A, VPS33B, VPS53, VPS8, VRK1, VRK2, VWA5A, WARS1, WASF1, WASF2, WASL, WNK1, XAF1, XPA, XPC, XPO1, XRCC5, XRCC6, XXYLT1, YBX3, YWHAB, YWHAE, YWHAG, YWHAH, YWHAQ, YWHAZ, YY1, ZBTB20, ZC3HAV1, ZEB2, ZFP36, ZFP36L1, ZMIZ1, ZMYND8, ZNF107, ZNF124, ZNF140, ZNF148, ZNF155, ZNF169, ZNF181, ZNF184, ZNF200, ZNF222, ZNF226, ZNF227, ZNF23, ZNF230, ZNF235, ZNF254, ZNF263, ZNF267, ZNF268, ZNF302, ZNF331, ZNF333, ZNF337, ZNF33B, ZNF343, ZNF354A, ZNF41, ZNF417, ZNF418, ZNF419, ZNF425, ZNF529, ZNF550, ZNF567, ZNF585A, ZNF589, ZNF596, ZNF599, ZNF613, ZNF655, ZNF669, ZNF670, ZNF689, ZNF721, ZNF764, ZNF786, ZNF79, ZNF81, ZNF84, ZNF879

Column: 12864_2021_8013_MOESM2_ESM.xlsx-Sheet1-Gene
Caption: Additional file 2: Table S2. IEI Candidate Genes with high (>.9) pLI Filter
Genes (806): AAK1, ABL1, ABLIM1, ACTA2, ACTN1, ACTR2, ACVR1B, ADCY5, ADD2, ADD3, AEBP2, AFDN, AFF3, AGAP1, AHSA1, AIFM1, AKAP13, AKAP6, AKT1, AKT3, AMBRA1, AMOT, ANGPT1, ANK3, ANKRD11, ANKRD28, ANKS1B, ANP32A, ANTXR1, APBB1, APC, AR, ARAF, ARHGAP25, ARHGAP26, ARHGAP31, ARHGAP32, ARHGAP35, ARHGAP42, ARHGAP5, ARHGAP6, ARHGEF12, ARHGEF2, ARHGEF6, ARHGEF7, ARID1A, ARID1B, ARID3A, ARID5B, ARIH2, ARRB1, ASAP1, ASH2L, ATF2, ATL1, ATP11C, ATP13A1, ATP2A2, ATP6V0A1, ATXN1, AUTS2, BANP, BCAR1, BCL11A, BCL2L1, BCL3, BCL6, BCOR, BCR, BECN1, BHLHE40, BMAL1, BMI1, BMP2, BMP4, BMPR1B, BMPR2, BNC2, BRAF, BTG3, CACNA1A, CALD1, CALM1, CALM2, CAMK2A, CAMK2G, CASP8AP2, CASZ1, CBLB, CCAR2, CCNA2, CCND2, CCND3, CCNE1, CCNK, CD47, CD86, CDC14B, CDC34, CDC37, CDC42BPA, CDC42BPB, CDH2, CDH8, CDK1, CDK12, CDK16, CDK19, CDK5R1, CDK6, CDYL, CELF1, CEMIP2, CFAP46, CFLAR, CHD2, CHD9, CHUK, CIC, CLIP2, CMIP, CMTR1, CNTFR, COL1A1, COL1A2, COL2A1, COP1, COPS5, COPS6, CPEB4, CREB1, CREBBP, CRK, CRMP1, CSF1, CSK, CSMD1, CSNK1A1, CSNK1D, CSNK1E, CSNK2A1, CSNK2A2, CSNK2B, CTBP1, CTCF, CTNNA1, CTNNB1, CTNND1, CTNND2, CUL1, CUX1, CXCL8, CYLD, CYRIB, CYTH1, DAAM1, DAB2IP, DAG1, DAPK1, DBF4, DCC, DDB1, DENND1A, DIAPH1, DIPK2B, DIS3L2, DLC1, DLG1, DLL1, DMXL2, DNM2, DNMT1, DPYSL2, DST, DUSP6, DYRK1A, DYRK2, E2F1, E2F3, E2F7, ECE1, EEF1A1, EFNA5, EHD1, EIF2S1, EIF4B, EIF4E, EIF4G2, ELAVL1, ELF3, ELK1, ELL, ELP1, ENAH, EP300, EP400, EPB41L2, EPHA4, EPHB2, EPS8, ERBB4, ERBIN, ERC2, ERG, ERN1, ESR1, ETS2, ETV3, ETV6, EVL, EXT1, EZH2, F8, FAF1, FAM171A1, FBLN1, FBXL17, FBXO11, FBXO5, FBXW11, FBXW7, FGF14, FGFR1, FGFR2, FKBP8, FLI1, FLNA, FLT1, FLT4, FNDC3B, FNIP2, FNTA, FOSL2, FOXC1, FOXJ3, FOXN3, FOXO1, FOXO3, FOXP1, FRMD5, FRS2, FRY, FRYL, FST, FURIN, FUS, FYB1, FYN, FZR1, GAB2, GABBR2, GABPA, GATA1, GATAD2A, GIT1, GLI2, GLI3, GLS, GMDS, GNA12, GNAI1, GNAQ, GNAZ, GNB2, GPC3, GRAMD1B, GRB10, GRB2, GRIA1, GRIK2, GRK2, GRM5, GRM7, GSE1, GSK3A, GSK3B, GTF2H1, GTF2I, HCFC1, HDAC2, HDAC4, HDAC6, HDAC7, HDAC9, HERC1, HERC2, HGF, HIF1A, HIPK2, HIVEP1, HIVEP2, HIVEP3, HK1, HLA-DRB4, HMGB2, HNF1A, HNRNPK, HNRNPL, HNRNPM, HNRNPR, HNRNPU, HNRNPUL1, HSP90AB1, HSP90B1, HSPD1, HTT, IFNA1, IFNA2, IFNB1, IGF1R, IGF2R, IGFBP3, IL13RA1, INPP4A, INPP5D, IQGAP1, IQSEC1, IRF1, IRS2, ITGB1, ITGB8, ITPR1, ITSN1, JADE2, JAG1, JAG2, JMJD1C, KALRN, KAT2B, KAT6A, KAT6B, KCNMA1, KCNN3, KDM1A, KDM2A, KDM2B, KDM5A, KDM6B, KDR, KHDRBS1, KHSRP, KIF2A, KIT, KLF4, KLF6, KLF7, KMT2B, KMT5A, KPNB1, KSR2, LAMC1, LAPTM5, LASP1, LATS1, LATS2, LCP2, LDB2, LEF1, LEPR, LIMCH1, LIMK1, LMNA, LMTK2, LRCH1, LRP1, LRP2, LSAMP, LYN, MACF1, MAF1, MAGI2, MAML3, MAP1B, MAP2, MAP2K2, MAP2K4, MAP2K6, MAP2K7, MAP3K1, MAP3K12, MAP3K2, MAP3K20, MAP3K3, MAP3K4, MAP3K7, MAP3K8, MAP4K1, MAP4K4, MAP4K5, MAPK1, MAPK8, MAPK8IP1, MAPK8IP2, MAPK8IP3, MAPKAP1, MAPKAPK2, MARK2, MAT2A, MCL1, MDM2, MDM4, MECOM, MED14, MED15, MEF2D, MEIS1, MEN1, MET, MGAT1, MID1, MIDEAS, MINK1, MITF, MKRN1, MLLT3, MMP14, MNT, MOB1A, MPRIP, MRC1, MRE11, MRTFA, MSI2, MTA1, MTOR, MTSS1, MYC, MYCBP2, MYH9, MYO18A, MYO9B, MYT1, NAA35, NAV2, NAV3, NCAM1, NCBP1, NCOA1, NCOA2, NCOR2, NDST1, NEDD4L, NEURL3, NF1, NF2, NFASC, NFATC2, NFATC3, NFIA, NFIB, NFKBIZ, NLK, NOS1, NOTCH1, NOTCH2, NPAS3, NPM1, NR2C2, NR2E1, NR2F2, NR3C1, NR4A2, NR4A3, NRG1, NRIP1, NRP1, NRXN1, NRXN3, NSD1, NTRK2, NTRK3, NUCLEOLIN, NUMBL, NUP153, NXN, OGT, OSBPL9, OTUB1, PA2G4, PAK2, PAK3, PAK5, PARD3, PAX5, PAX6, PAX8, PBX1, PCBP2, PCLO, PCNA, PDE10A, PDE4D, PDGFC, PDGFRA, PDGFRB, PDIA3, PDPK1, PDZRN3, PECAM1, PHF2, PHLPP1, PIAS1, PIAS3, PIAS4, PIDD1, PIK3AP1, PIK3C2B, PIK3CA, PIK3CB, PIM2, PIM3, PIP5K1C, PKD1, PKN2, PLAGL1, PLCB1, PLK1, PLK2, PLSCR3, PLXNA1, PLXNB2, PLXNC1, PMP22, POLR1A, POU2F1, POU2F2, POU4F3, PPFIA2, PPM1A, PPM1G, PPP1CA, PPP1CB, PPP1CC, PPP1R12A, PPP1R9B, PPP2CA, PPP2R1A, PPP2R2A, PPP2R2B, PPP2R5C, PPP2R5D, PPP3CA, PPP5C, PRDM1, PRDM16, PREX1, PRKACA, PRKAG2, PRKAR1A, PRKAR2B, PRKCB, PRKCE, PRKD2, PRKG1, PRKN, PRLR, PRMT5, PROX1, PRP4K, PSEN1, PSMD1, PTGS2, PTK2, PTK2B, PTK7, PTP4A2, PTPA, PTPN11, PTPN12, PTPN2, PTPN6, PTPRA, PTPRD, PTPRF, PTPRM, PURA, RAB3GAP2, RACK1, RAN, RAP1B, RAP1GAP2, RAPGEF1, RAPGEF2, RAPGEF4, RAPGEF5, RARA, RARG, RASA1, RASGEF1B, RASGRF1, RB1, RB1CC1, RBFOX3, RBM47, RBPJ, RBPMS, RBX1, RCC2, RELN, RERE, RET, REV3L, RFX3, RGS19, RHEB, RICTOR, RIMS1, RIPOR2, RNF8, ROCK1, ROCK2, ROR1, RPL10, RPL13, RPL39L, RPS19, RPS27A, RPS3, RPS6, RPS6KA3, RPS6KA4, RPS6KA5, RPS6KB1, RPTOR, RRAS2, RREB1, RRM1, RSF1, RUNX2, RUVBL1, RXRA, RXYLT1, RYK, RYR2, SAMD4A, SCAF11, SCHIP1, SEMA4D, SEMA6A, SEPTIN9, SFSWAP, SGMS1, SH2B1, SHB, SHH, SIK1, SIK2, SIK3, SIPA1L1, SIPA1L2, SKI, SKP2, SLC1A3, SLC2A1, SLC6A6, SLC8A1, SMAD1, SMAD2, SMAD4, SMARCA4, SMC1A, SMC3, SMG1, SMG6, SND1, SNRK, SOCS6, SOCS7, SOS1, SOX6, SOX9, SP1, SP2, SP3, SPAG9, SPI1, SPIB, SPTBN1, SQOR, SRC, SRF, SSBP2, SSBP3, ST3GAL2, ST7, STAG1, STAT5A, STAT6, STK11, STK39, STK40, STX1A, STXBP1, STXBP5, SYK, TAB2, TAF1, TAOK1, TAOK2, TAOK3, TBL1XR1, TBX21, TCF4, TCF7L2, TEAD1, TEAD3, TEK, TENM4, TENT4A, TERF1, TERF2, TESK1, TFAP2A, TFAP2C, TFDP1, TGFB2, THAP12, THBS1, THSD7A, TIAM1, TLE1, TLE4, TLK1, TLN1, TLN2, TLR7, TMEM204, TNFSF13B, TNIK, TNRC6B, TNS3, TOP1, TOPBP1, TP53BP1, TP63, TP73, TRAF2, TRAF4, TRAF6, TRIM24, TRIM28, TRIO, TRPS1, TSC1, TSC2, TSPAN14, TTC7B, TUBB, UBE2F, UBE2H, UBE2I, UBR3, UHRF1, ULK1, UNC5D, USF2, USP1, USP10, USP34, USP7, USP9X, UTP14A, UVRAG, VASP, VAV1, VCAN, VCP, VMP1, WASF1, WASF2, WDFY3, WEE1, WNK1, WNT3A, WNT5A, WT1, WWTR1, XPO1, XRCC5, XRCC6, XYLT1, YAP1, YWHAB, YWHAE, YWHAG, YWHAZ, YY1, ZBTB16, ZBTB20, ZCCHC2, ZEB2, ZFPM2, ZFYVE9, ZMIZ1, ZMYND8, ZNF148, ZNF331, ZNF367, ZNF407, ZNF496, ZNF608, ZNF777, ZNF84, ZNF860, ZNRF1, ZSWIM6

Column: 12864_2021_8013_MOESM7_ESM.xlsx-Sheet1-Gene
Caption: Additional file 7: Table S7. IEI Candidate Genes with Average in NK Cells > 1 TPM Filter
Genes (1426): AAK1, ABCA7, ABCB1, ABCC4, ABI1, ABLIM1, ACP1, ACP3, ACSL5, ACTA1, ACTA2, ACTN1, ACTR2, ACVR1, ADAM15, ADAR, ADCY7, ADD3, ADRB2, AEBP2, AEN, AFF1, AFF3, AHI1, AHNAK, AHSA1, AIFM1, AIFM2, AKAP13, AKAP8, AKT1, AKT2, AKT3, ALOX5AP, AMBRA1, AMPD3, ANK3, ANKRD11, ANKRD44, ANKS1B, ANO6, ANP32A, ANXA1, ANXA2, ANXA4, AP3S2, APAF1, APBB1, APC, APEX1, APH1A, APOBEC3D, APOBEC3F, APOL6, ARAF, ARB2A, AREG, ARFGAP1, ARHGAP1, ARHGAP10, ARHGAP12, ARHGAP15, ARHGAP25, ARHGAP26, ARHGAP31, ARHGAP5, ARHGDIB, ARHGEF2, ARHGEF3, ARHGEF6, ARHGEF7, ARID1A, ARID1B, ARID3A, ARID5B, ARIH2, ARRB1, ARRB2, ARSG, ASCC3, ASH2L, ATF1, ATF2, ATF4, ATG4C, ATG7, ATP11C, ATP13A1, ATP8B4, ATR, AURKA, AUTS2, AXIN1, AXL, B3GAT3, BACE1, BACH1, BAD, BAG1, BAK1, BANP, BARD1, BAX, BCAP31, BCAS3, BCL11A, BCL2A1, BCL2L1, BCL2L11, BCL3, BCL6, BCOR, BCR, BECN1, BHLHE40, BID, BIN1, BIRC2, BIRC3, BIRC5, BLVRA, BMAL1, BMI1, BNIP3, BNIP3L, BORA, BRAF, BRD8, BST2, BTBD1, BTG1, BTG2, BTG3, BTN2A1, BTN2A2, BTN3A1, BTN3A2, BTRC, CAB39, CABLES1, CALM1, CALM2, CALR, CAMK2D, CAMK2G, CAMK4, CANX, CAPN1, CAPN2, CASP1, CASP2, CASP3, CASP4, CASP6, CASP7, CASP8AP2, CASP9, CAST, CAT, CBLB, CCAR2, CCDC12, CCDC88C, CCDC91, CCL4, CCL5, CCM2, CCNB1, CCND2, CCND3, CCNE2, CCNG1, CCNG2, CCNH, CCNK, CCNY, CCR1, CCR2, CCR5, CCR7, CCRL2, CD14, CD180, CD2, CD226, CD244, CD247, CD33, CD36, CD4, CD44, CD47, CD48, CD58, CD68, CD69, CD74, CD82, CD83, CD86, CDC14A, CDC20, CDC25B, CDC34, CDC37, CDC42, CDC42EP3, CDC42SE2, CDC50A, CDC6, CDC7, CDK1, CDK11B, CDK12, CDK16, CDK2, CDK4, CDK5, CDK5RAP2, CDK6, CDK7, CDK9, CDKAL1, CDKN1B, CDKN2C, CDKN3, CDYL, CEBPD, CELF1, CEMIP2, CEP85L, CFL1, CFLAR, CHD2, CHD9, CHEK2, CHKA, CHMP4C, CHN2, CHUK, CISH, CKS1B, CLC, CLEC16A, CLIC2, CMTM7, CMTR1, COPS5, COPS6, CPQ, CRADD, CREB1, CREBBP, CREM, CRK, CRKL, CSF2, CSGALNACT1, CSK, CSNK1A1, CSNK1D, CSNK1E, CSNK2A1, CSNK2A2, CSNK2B, CSRP1, CTBP1, CTCF, CTNNB1, CTSB, CTSD, CTSG, CTSH, CUL1, CUX1, CYLD, CYRIB, CYTH1, CYTH4, DAAM1, DAB2, DAP3, DAPK2, DAPK3, DAPP1, DAXX, DBI, DBNL, DCP1B, DDB1, DDB2, DDIT4, DDX50, DDX60L, DENND1B, DENND3, DERA, DHRS3, DHX58, DIABLO, DIAPH1, DIPK2B, DIS3L2, DLL1, DMAP1, DNAJA3, DNAJB12, DNAJC5, DNM1L, DNM2, DNMT1, DOCK10, DOK1, DPM1, DPP4, DPYD, DPYSL2, DRC8, DTNB, DTNBP1, DTWD1, DTX3L, DUSP1, DUSP10, DUSP11, DUSP22, DUSP3, DUSP6, DUSP7, DVL2, DYM, DYRK2, E2F3, E2F4, EARS2, ECE1, ECSIT, EDEM2, EEF1A1, EFHC1, EGLN3, EHD1, EI24, EIF2A, EIF2AK1, EIF2AK2, EIF2AK4, EIF2S1, EIF3H, EIF4B, EIF4E, EIF4EBP1, EIF4G2, ELAPOR2, ELAVL1, ELF1, ELF4, ELK1, ELL, ELMO1, ELP1, ELP3, EMC2, EML2, ENC1, ENOX2, ENTPD1, EP300, EPB41L2, EPHA4, EPS15, EPSTI1, ERAP1, ERBIN, ERCC1, ERCC5, ERCC6, ERGIC1, ERN1, ESYT2, ETS1, ETV3, ETV6, EVL, EXOC4, EXOC6, EZH2, EZR, F2R, F8, FAF1, FAM111A, FAM78A, FANCG, FAS, FASLG, FBP1, FBXO11, FBXO5, FBXW11, FBXW7, FCER1A, FCER1G, FCGRT, FCHSD2, FDPS, FDXR, FEN1, FER, FES, FGGY, FGR, FHIT, FKBP1A, FKBP5, FKBP8, FLI1, FLNA, FLNB, FLT3, FMR1, FNBP1, FNDC3B, FNTA, FOCAD, FOS, FOSL2, FOXJ3, FOXK1, FOXN3, FOXO3, FOXP1, FRMD4B, FRS2, FRYL, FTO, FURIN, FUS, FYB1, FYN, FZR1, G3BP1, GAB1, GABPA, GADD45A, GADD45B, GALNT10, GALNT2, GAPDH, GAS7, GATA3, GATAD2A, GBP1, GCLC, GFAP, GIT1, GLIPR2, GLRX, GLS, GM2A, GMDS, GNA13, GNA15, GNAI1, GNAI2, GNAI3, GNAQ, GNAS, GNB2, GNB5, GNG2, GOLPH3, GORASP1, GPATCH2, GPCPD1, GPR132, GPR146, GPX1, GRAMD1A, GRAMD1B, GRAP2, GRB2, GRK2, GRK6, GRN, GSAP, GSK3B, GSN, GSTK1, GSTP1, GTF2H1, GTF2I, GZMB, H2AC17, H2AC20, H2AX, H3C3, HBP1, HCFC1, HCK, HDAC1, HDAC2, HDAC3, HDAC4, HDAC6, HDAC7, HDAC9, HERC1, HIF1A, HIPK3, HIVEP1, HK1, HLA-A, HLA-B, HLA-DMB, HLA-DPA1, HLA-DPB1, HLA-DQA1, HLA-DQB1, HLA-DRA, HLA-DRB1, HLA-DRB4, HLA-DRB5, HLA-E, HLA-F, HM13, HMGA1, HMGB1, HMGB2, HMGN1, HMOX1, HNRNPK, HNRNPM, HNRNPR, HNRNPU, HNRNPUL1, HOOK2, HOXA7, HOXA9, HPCAL1, HS1BP3, HSF1, HSP90AA1, HSP90AB1, HSP90B1, HSPB1, HSPD1, HTRA2, HTT, ICAM1, ID2, IER5, IFI16, IFI35, IFI6, IFIT1, IFIT3, IFITM1, IFITM3, IFNG, IKBKE, IL15, IL15RA, IL16, IL18, IL23A, IL27, IL3RA, IL4R, ILK, IMMP2L, ING1, INPP4A, INPP4B, INPP5D, INSR, INTS7, IPCEF1, IQGAP1, IQGAP2, IQSEC1, IRAK2, IRF1, IRF2, IRF5, ISG20, ITGA4, ITGA5, ITGA6, ITGAL, ITGAM, ITGAX, ITGB1, ITGB7, ITPR2, JADE2, JAK2, JMJD1C, JUN, JUNB, JUND, KAT5, KAT6A, KAT6B, KAT8, KDM1A, KDM2A, KDM2B, KDM4C, KDM5A, KEAP1, KHDRBS1, KHSRP, KIF2A, KIT, KLF11, KLF2, KLF6, KLF7, KLHL6, KLRC1, KLRD1, KLRK1, KMT5A, KPNA2, KPNB1, KRAS, KTN1, KYNU, LAP3, LAPTM5, LASP1, LATS1, LCP2, LDB2, LDLR, LEF1, LGALS3, LIMK1, LIMK2, LIMS1, LIPA, LITAF, LMNA, LPP, LRCH1, LRRFIP1, LTB, LTBR, LYN, MACF1, MAD1L1, MAF1, MAML3, MAN1A1, MAP1LC3A, MAP2K1, MAP2K2, MAP2K3, MAP2K4, MAP2K5, MAP2K6, MAP2K7, MAP3K1, MAP3K11, MAP3K2, MAP3K3, MAP3K4, MAP3K5, MAP3K7, MAP3K8, MAP4, MAP4K1, MAP4K2, MAP4K4, MAP4K5, MAPK1, MAPK10, MAPK13, MAPK14, MAPK3, MAPK7, MAPK8, MAPK9, MAPKAP1, MAPKAPK2, MAPKAPK3, MAPKAPK5, MARCHF3, MARK2, MARK3, MAST4, MAT2A, MATK, MAVS, MAX, MBNL1, MBP, MCL1, MCM3, MCM7, MCPH1, MDC1, MDM2, MDM4, MED14, MED15, MED16, MED28, MED4, MEF2C, MEF2D, MEIS1, METTL8, METTL9, MGAT1, MGLL, MGMT, MGRN1, MICAL2, MICALL1, MITF, MKNK1, MKNK2, MKRN1, MLH1, MLLT3, MOB1A, MOV10, MPG, MPRIP, MPZL1, MR1, MRE11, MRPL27, MRPS27, MRTFA, MS4A1, MSH2, MTHFR, MTOR, MTSS1, MVP, MX1, MYC, MYCBP2, MYH9, MYO9B, MZF1, NAA35, NABP1, NBN, NCAM1, NCBP1, NCK1, NCK2, NCOA1, NCOA2, NCOA3, NCOA7, NDRG1, NDRG2, NEDD9, NEK2, NEK6, NEK7, NEK9, NF2, NFATC1, NFATC2, NFATC3, NFIC, NFYA, NFYB, NFYC, NHERF1, NIBAN1, NIN, NINJ1, NKIRAS1, NLRC5, NLRP2, NME1, NME7, NMI, NOD1, NOLC1, NOTCH1, NOTCH2, NPM1, NQO1, NQO2, NR1H2, NR2C2, NR2F6, NR3C1, NRAS, NRP1, NSD1, NSMAF, NUAK2, NUCLEOLIN, NUMB, NUP153, NUP210, OAS2, OAS3, OASL, OGG1, OGT, OPTN, OSBPL3, OSBPL8, OSBPL9, OSM, OTUB1, OXSR1, P2RY6, PA2G4, PACSIN2, PAG1, PAK1, PAK2, PAK4, PANK2, PARD6A, PARK7, PARP1, PARP10, PARP14, PARP9, PCBP2, PCK2, PCNA, PDE4B, PDE7A, PDGFA, PDIA3, PDK1, PDK2, PDLIM5, PDPK1, PEA15, PEBP1, PECAM1, PELI1, PER2, PFKFB3, PFN1, PGK1, PGPEP1, PGS1, PHACTR1, PHACTR2, PHACTR4, PHB1, PIAS1, PIAS3, PIAS4, PIEZO1, PIK3AP1, PIK3C3, PIK3CA, PIK3CB, PIK3CG, PIK3R4, PIK3R5, PIM1, PIM2, PIM3, PIN1, PIP4K2A, PKIA, PKIG, PKM, PKN1, PKN2, PLA2G4A, PLAC8, PLAGL1, PLAUR, PLCB1, PLCB2, PLCG1, PLD1, PLEKHA2, PLEKHG3, PLEKHO1, PLK2, PLSCR1, PLSCR3, PLXNC1, PMAIP1, PML, PNKP, PNPLA8, POLA2, POLD4, POLE, PON2, POU2F2, PPFIBP2, PPIA, PPM1A, PPM1B, PPM1D, PPM1G, PPM1M, PPP1CA, PPP1CB, PPP1CC, PPP1R12A, PPP1R14A, PPP1R15A, PPP1R2, PPP1R9B, PPP2CA, PPP2CB, PPP2R1A, PPP2R2A, PPP2R2B, PPP2R5A, PPP2R5C, PPP2R5D, PPP3CA, PPP3CC, PPP4C, PPP5C, PPP6C, PRDM1, PRDM16, PRDX1, PREX1, PRKAA1, PRKAB1, PRKAG2, PRKAR1A, PRKAR1B, PRKAR2A, PRKCB, PRKCH, PRKCI, PRKCQ, PRKD2, PRKRA, PRMT5, PRP4K, PRPF40A, PRR5, PSD4, PSEN1, PSEN2, PSMB9, PSMD1, PSTPIP2, PTK2, PTK2B, PTMA, PTP4A1, PTP4A2, PTPA, PTPN1, PTPN11, PTPN12, PTPN18, PTPN2, PTPN22, PTPN6, PTPN7, PTPRA, PTPRE, PTPRJ, PTTG1, PTTG1IP, PURA, PWP2, PXN, PYCARD, QTMAN, RAB31, RAB3GAP2, RABGGTA, RAC1, RACGAP1, RACK1, RAD1, RAD17, RAD18, RAD50, RAD51B, RAD9A, RAF1, RALBP1, RALGAPA2, RALGDS, RAN, RANGAP1, RAP1A, RAP1B, RAP1GAP2, RAPGEF1, RAPGEF2, RARA, RARG, RASA1, RASA3, RASGEF1B, RASSF1, RASSF2, RASSF4, RASSF5, RB1, RB1CC1, RBBP8, RBL1, RBM19, RBMS1, RBPJ, RBX1, RCC2, RCHY1, RCN1, RDX, RECQL5, RERE, RFTN1, RFX3, RGS16, RGS19, RHBDD2, RHBDF2, RHEB, RHEBL1, RHOA, RHOF, RHOG, RICTOR, RIGI, RIN3, RIPK2, RIPK3, RIPOR2, RNF11, RNF213, RNF216, RNF8, RNLS, ROCK1, RORA, RPA1, RPA2, RPL10, RPL13, RPL39L, RPS19, RPS24, RPS27A, RPS27L, RPS3, RPS6, RPS6KA1, RPS6KA2, RPS6KA3, RPS6KA5, RPS6KB1, RPS6KB2, RRAS2, RREB1, RRM1, RRM2B, RSAD2, RSF1, RTN4, RUNX1, RUNX2, RUNX3, RUVBL1, RXRA, RXYLT1, RYK, S100A10, S100A11, S100A4, S100A6, S100A9, S100B, SAMSN1, SCAF11, SCAPER, SCMH1, SEC14L1, SELPLG, SEMA4D, SEPTIN9, SERPINB1, SERPINE1, SERTAD1, SERTAD2, SESN1, SESN2, SFSWAP, SGK1, SGK3, SGMS1, SH2B3, SH2D2A, SH3BP5, SHC1, SIAH1, SIL1, SIPA1L1, SIRT1, SIRT2, SIRT6, SIVA1, SKAP1, SKP2, SLA, SLC12A4, SLC25A37, SLC2A1, SLC37A1, SLC6A6, SLIT3, SLX4IP, SMAD1, SMAD2, SMAD4, SMAD7, SMARCA4, SMC1A, SMC3, SMCO4, SMG1, SMG6, SMURF2, SMYD3, SNAP47, SNCA, SND1, SNRK, SNRNP27, SNX8, SOCS1, SOCS2, SOCS4, SOCS5, SOD2, SORBS3, SOS1, SP1, SP140L, SP2, SP3, SPATS2L, SPECC1L, SPIB, SPIDR, SPRY1, SPTBN1, SQOR, SQSTM1, SRGN, SRPK1, SSBP2, ST3GAL1, ST3GAL2, ST6GAL1, ST7, STAG1, STAM, STAM2, STAT4, STAT5A, STAT6, STEAP3, STK10, STK11, STK17A, STK24, STK3, STK38, STK40, STOML2, STRADB, SUB1, SUGT1, SUMO1, SUSD1, SVIL, SYK, SYNE1, SYNE2, TAB1, TAB2, TACC1, TAF1, TAF1B, TAOK3, TAX1BP1, TBC1D1, TBC1D14, TBC1D2B, TBC1D31, TBC1D5, TBCA, TBL1XR1, TBP, TBX21, TBXAS1, TCEAL1, TCF12, TCF4, TCF7, TDP1, TEC, TENT4A, TERF1, TERF2, TFDP1, TFEB, TGFBI, TGFBR3, TGIF1, THADA, THAP12, THBS1, TIAM1, TIE1, TIMP1, TIPE1, TKT, TLE1, TLE4, TLK1, TLN1, TLR1, TLR2, TMEM204, TMX3, TNFAIP8, TNFRSF10A, TNFRSF10B, TNFRSF1B, TNFSF10, TNFSF13B, TNFSF4, TNFSF8, TNIK, TNIP1, TNIP2, TNRC6B, TOLLIP, TOP1, TOPBP1, TOX2, TP53BP2, TP53INP1, TP53RK, TPCN1, TPD52, TPD52L1, TRADD, TRAF1, TRAF2, TRAF4, TRAF5, TRAF6, TRAPPC9, TRIAP1, TRIB3, TRIM21, TRIM25, TRIM28, TRIM56, TRIO, TRPS1, TSC1, TSC2, TSC22D3, TSPAN14, TSPAN3, TTC1, TUBA1C, TUBB, TUBGCP5, TXK, TXN, TXNIP, TXNRD1, TYMS, TYROBP, UBA52, UBB, UBC, UBE2F, UBE2I, UBE2L3, UBE2N, UBR1, UIMC1, UPP1, UQCC1, USF1, USF2, USP1, USP10, USP34, USP4, USP7, USP9X, UST, UTP14A, UTRN, UVRAG, VAC14, VASP, VAV1, VAV3, VCL, VCP, VEGFB, VGLL4, VHL, VIM, VMP1, VOPP1, VPS13A, VPS33B, VPS53, VPS8, VRK1, VRK2, VWA5A, WARS1, WASF2, WASL, WEE1, WNK1, WRN, XAF1, XPA, XPC, XPO1, XRCC5, XRCC6, XXYLT1, YES1, YWHAB, YWHAE, YWHAH, YWHAQ, YWHAZ, YY1, ZBTB16, ZBTB20, ZC3HAV1, ZEB2, ZFP1, ZFP30, ZFP36, ZFP36L1, ZMAT3, ZMIZ1, ZMYND8, ZNF107, ZNF12, ZNF124, ZNF140, ZNF148, ZNF155, ZNF169, ZNF181, ZNF184, ZNF19, ZNF200, ZNF222, ZNF226, ZNF227, ZNF23, ZNF230, ZNF235, ZNF25, ZNF254, ZNF263, ZNF267, ZNF268, ZNF302, ZNF331, ZNF333, ZNF337, ZNF33B, ZNF343, ZNF354A, ZNF365, ZNF407, ZNF41, ZNF417, ZNF418, ZNF419, ZNF425, ZNF490, ZNF496, ZNF510, ZNF529, ZNF550, ZNF567, ZNF585A, ZNF589, ZNF596, ZNF599, ZNF613, ZNF619, ZNF655, ZNF669, ZNF670, ZNF680, ZNF689, ZNF721, ZNF764, ZNF778, ZNF786, ZNF79, ZNF81, ZNF84, ZNF879
